Paper: PMC2361216
Source: Rummagene, which extracts columns of genes from supplementary tables. Genes are given as human symbols even where the study used another organism, and not in the table's order.

Column: 94-6602996a.nxml--Unnamed_0
Caption: found by the cDNA microarray analysis and examine the expression profile of candidate genes (**Table 4**)  Quantitative RT–PCR dataCPSF6HNRPMTBPCTNNB1SNAI1TWIST1ILKTFGB1SERPINE1FN1FOSL1SNAI2*VIM*ZFHX1BCDH1ELF3
Genes (15): TWIST1, ILK, CPSF6, ELF3, SNAI2, SNAI1, ZEB2, VIM, CTNNB1, SERPINE1, CDH1, HNRNPM, TBP, FOSL1, FN1
